Paper: PMC9367025
Source: Rummagene, which extracts columns of genes from supplementary tables. Genes are given as human symbols even where the study used another organism, and not in the table's order.

Column: 12864_2022_8823_MOESM10_ESM.xlsx-Sheet1-Comparative_Analysis_of_the_Daily_Liver_Transcriptomes_in_Wild_Nocturnal_Bats
Caption: genes were used. The gene names and their primer pairs are listed in Table S**9**  Additional file 10: Table S9. Summary of qPCR primer sequences
Genes (11): PRKCA, SEC61A1, INSIG1, BHMT, ACSL5, SEC23B, HSPA8, RORA, TUBA4A, HSP90AA1, FKBP4
